Paper: PMC13651033
Source: Rummagene, which extracts columns of genes from supplementary tables. Genes are given as human symbols even where the study used another organism, and not in the table's order.

Column: 12962_2026_798_MOESM1_ESM.docx-2-Component; 12962_2026_798_MOESM1_ESM.docx-3-Component; 12962_2026_798_MOESM1_ESM.docx-4-Component
Genes (5): C3, C2, C4A, C5, C6
